Paper: PMC3535695
Gene lists read by software from the paper's tables and supplementary files (Rummagene). Names were converted to human gene symbols, whatever the organism studied; row order is not kept.

Column: 1471-2164-13-S8-S21.nxml--Gene; 1471-2164-13-S8-S21.nxml--Testing_Gene; 1471-2164-13-S8-S21.pdf-4-Gene; 1471-2164-13-S8-S21.pdf-6-Gene
Caption: the performance of the gene-neutral classifiers with individual gene-specific classifiers (see Tables 3 and **5**)  Accuracy of the gene-neutral two-stage and single classifiersALKBRAFEGFRKITKRASMETPTENWT1Average
Genes (8): ALK, BRAF, EGFR, KIT, KRAS, MET, PTEN, WT1
